Paper: PMC12710893
Source: Rummagene, which extracts columns of genes from supplementary tables. Genes are given as human symbols even where the study used another organism, and not in the table's order.

Column: KCCY_24_2578389.nxml-Table_1-Gene_symbol
Genes (27): TLR7, PROK2, TM4SF1, CD24, RNASE6, PTPN14, MS4A6A, TFPI, SCIMP, LAPTM4B, VCAN, EIF4E3, SCN9A, IRX3, ZNF521, CFH, MPEG1, CEP70, PLBD1, FGL2, CALCRL, CD34, RNASE3, CD48, CYBB, GUCY1A1, EPC1

Column: KCCY_24_2578389.nxml-Table_3-Gene_symbol
Genes (12): CEBPA, KRAS, WT1, IDH2, NPM1, RUNX1, KIT, IDH1, TP53, DNMT3A, JAK2, NRAS
